Paper: PMC7764993
Gene lists read by software from the paper's tables and supplementary files (Rummagene). Names were converted to human gene symbols, whatever the organism studied; row order is not kept.

Column: cancers-12-03764.nxml--Target
Caption: resulting in proteotoxic stress and MM cell death [65] recently entered in clinical trials (**Table 1**)  Drugs and compounds targeting Ub- and Ub-like pathwaysProteasomeCRBNDCAF15DDB1VHLUAE1MDM2SKP2UBE2 IUSP7USP14NAE1
Genes (9): CRBN DCAF15 DDB1 MDM2 NAE1 SKP2 USP14 USP7 VHL

Column: cancers-12-03764.nxml--Main_Substrates
Genes (6): AR BRD4 GSPT1 RBM39 TCEAL1 TP53
